Paper: PMC7942176
Source: Rummagene, which extracts columns of genes from supplementary tables. Genes are given as human symbols even where the study used another organism, and not in the table's order.

Column: 13148_2021_1040_MOESM5_ESM.xlsx-Genes_GO_pubmed-Unnamed_12; 13148_2021_Article_1040.nxml--Gene
Caption: new potential susceptibility factors for HSCR. As a result, 1683 genes were identified, including 134**5**  Additional file 5 Table S5 Genes considered as promising candidates according to their biological processes. Genes in green were detected by GO analysis into the main enriched ontology clusters and previously described their involvement in HSCR. Genes in gray were detected by GO analysis into the main enriched ontology clusters and previously described their involvement in ENS
Genes (53): ITGB2, GFRA1, CA3, ITIH5, NLRP12, ACTN4, ASCL1, NR2F1, KCNN3, SOX8, FGD2, GLI2, RBPMS, ARNT2, AP3B2, TLE5, SIX2, CACNA1C, CTNS, IRS1, MUC4, NOTCH1, TERT, CREBBP, ECE1, NTF3, GDNF, DSCAM, NLRP3, AHNAK, RBP3, KCNH2, ABO, CHRNA7, ADORA2A, ZFHX3, NTRK3, DBH, SLC2A1, RPS6KA3, COL6A1, IHH, BCL11B, LAMA1, RARB, CAPN10, TST, SH2B1, FAT3, DHCR7, PTCH1, PCDHA9, TNC

Column: 13148_2021_1040_MOESM5_ESM.xlsx-Genes_GO_pubmed-Unnamed_13
Genes (31): CELSR1, PHOX2A, NOS3, DAB1, MBP, ZIC1, PANX2, LMNA, NTN1, HLX, F10, SOCS3, NINJ2, CALB1, BCL2L1, HOXB3, PRPH, SPRY2, HES5, ELAVL3, TRAPPC9, DPP6, LPA, TRPV4, FOXP3, HIPK2, TBX1, SLIT3, HCN2, BTG2, SLIT1

Column: 13148_2021_1040_MOESM4_ESM.xlsx-Hoja1-Supplementary_file_4_Table_4_Differentially_methylated_genes_in_HSCR_patients_versus_controls_1683
Caption: new potential susceptibility factors for HSCR. As a result, 1683 genes were identified, including 13**4**  Additional file 4 Table S4 Differentially methylated genes in HSCR patients versus controls
Genes (1410): TBX1, LHX4, PPP2R3B, CHMP3, SDK2, TLNRD1, TSPAN18, LONRF3, CCDC27, CNTFR, MYL5, GAK, IFT54, CFAP263, PCDHA12, CHLSN, TMEM132D, MYL4, SLC45A4, LSP1, AOC1, DUSP22, EPHB1, CYB561, SLFN13, KIRREL2, SEMA4D, ZNF596, EIF5A, TMC6, CFAP46, NTN1, RAP1GAP2, DLGAP1, ZNF664-RFLNA, TLE5, OLIG2, SLC35E4, CSF2, UBE2I, CDC14B, C18orf63, CCBE1, CALN1, ARPC5L, RBFOX3, GRIFIN, GSG1L, USP17L15, MS4A10, SLC6A12, SSBP3, B3GNT6, C20orf203, CRTAC1, TMEM108, HDHD5, UBXN10, CAMKMT, APOL5, TMEM178B, SLC6A19, MAPK11, GRHL2, PIK3AP1, SLC20A2, APLP1, TAFA5, PCDHGB3, ERFE, ZIC3, MC1R, IL12RB1, MEF2D, LRRC31, CTU1, PCDHGA3, ZNF536, EXTL3, DCDC2C, PLCG1, FAT3, KCNJ5, LIMK1, PTH2R, FOXRED2, SKOR2, PTGDR, PLD6, OTUD7A, TGFA, CBFA2T3, ABHD8, HAP1, AANAT, RPS6KA3, CDC42EP4, MGRN1, COL5A1, RPL35, GPR27, RHOF, SSH3, NPHP4, CHST13, MYRFL, MRPL43, ARHGEF4, SLC6A6, KCNT1, ZIM2, CHD5, IL40, GPATCH8, RNF103, LY75-CD302, EGFL7, PITPNM3, RNF215, CYB561D2, CNTNAP2, BDKRB2, CAMK1D, FSTL4, ZNF423, PTAFR, CACNA1B, SIPA1, PCDHGC3, NFATC1, FOXP4, DUSP15, TSPAN8, SIX1, MFSD12, SLC2A1, BCL2L1, CARD10, GPR152, DUOX2, AP3B2, AMIGO1, TRIM36, STX16, PLA2G6, FGF14, SLC5A10, ART1, PIK3R5, PPP1R3F, BIRC5, BORCS6, SIX3, PRPF8, RIMBP3, MAFB, EPS15L1, NR1D1, CD81, PTPRN2, ELF2, PHOX2A, DHCR7, BICRA, ANK1, TNNC2, MGAT4B, PCSK2, TNFAIP8, ANTXR1, MCF2L, ZC3H12D, LRP4, JMJD8, DAZAP2, COL22A1, FDPS, GDPD5, LRFN2, INSIG1, SLC46A3, ITPK1, MTHFD1L, ASMT, STOML1, CCDC62, ZFR2, PKP1, ACTN4, C16orf54, SMAGP, CORO1B, GAGE5, ABO, ABCC1, PABPN1L, H2BC21, CFL1, SLC35F3, MYH11, ZNF395, SQSTM1, DLEC1, BASP1, RFLNA, PRMT8, JAKMIP3, PALM, PTPRS, NSG2, ENKD1, DNMT3A, PCDHA1, POMT1, DCHS1, CHST7, AMBP, NOS3, ANKRD24, CTSG, ADAMTS2, CYFIP1, PCDHA3, IGLL5, TEX101, SEPTIN9, ESR1, CCDC88B, TRDN, CCL27, ACOX3, AGRN, GALNT8, COL6A1, PRKN, SDK1, PCDHGB2, TUBB3, SSNA1, KCNQ3, AJAP1, ARHGAP27, UNC5A, GTF2F2, SFXN5, KIAA1328, RNASE11, ASTL, NXPH4, PCDHA11, NELL1, DPH1, COL6A3, CTSH, ASB10, RASGEF1C, CNTN5, CREBBP, ADRA2B, LCK, ATP6V1C2, IQSEC1, H2AC20, FLCN, FGF4, FZD2, SPEN, HOXD3, ITGAM, ECE1, CEMIP, METRNL, TYK2, GDNF, MYOM2, JDP2, EIF4E3, OTUB2, IGSF9B, NUP210L, TBC1D5, DOK7, PRSS22, CHID1, TMEM266, DGKG, WSCD1, PML, PYROXD2, SV2C, PCBP3, PSD2, MASP1, TAS1R3, SMAD6, TRAPPC12, TCERG1L, GNAO1, EFCAB13, TRAPPC9, SYNE2, OTUB1, NPTN, NSMF, LINGO1, ESR2, CPXM2, HTR5A, PCDHA2, ADAM8, EXOC2, CIMAP1C, PDE10A, FGF3, COBL, MYO7B, SIRT7, GML, NDUFA11, GPRC5B, GOLT1A, TPO, CUX2, CDC42EP2, DDX54, TWNK, FAM53B, DLX2, FGD2, GPR20, EDAR, HEY2, PTCH1, TST, OR6C74, PWWP2B, SRCIN1, TRIO, JAKMIP1, CNPY1, MACROD2, ZNF512B, ZNF592, CDCA4, GET4, ZSWIM4, SLC35F6, HSPA1B, TRPC7, DRGX, KRT71, RNF103-CHMP3, FGD5, GCSAML, LTF, B3GLCT, BCL11B, PLXNB2, POTEH, ADSS1, DTWD2, PCYT2, SNTG2, SLC26A1, EEF2KMT, DCHS2, PCDHGA5, MGAT1, LCAT, ALDH4A1, DPEP1, GRPEL1, OR4N2, SRRM3, LRAT, TESK2, USP17L17, BRCA1, PPARA, PCDHGC4, SIDT2, HIPK2, LMF1, STK11IP, MYT1L, ZNF516, NBPF1, ADORA2A, HTR4, MAB21L4, KDM4B, CACNA2D3, VWCE, B4GALNT3, OSBP2, GPRIN2, TCIRG1, GNG7, SEMA4F, KCNK5, PFKFB3, PPP1R1A, DRD2, EVI5L, GBGT1, SYNGR2, NPAS1, TTC7B, RALGDS, TMEM132C, PRKAG2, GPRC5A, MAPK7, KANSL3, SMKR1, PCDHGA11, WDR1, AMIGO3, LRRC14, ADCY5, ARHGDIA, PBLD, CACNA1D, GASK1B, IFT140, IQSEC3, EHD1, TNC, CSF2RA, PYM1, RAP1GAP, PCP4, TUT1, CCDC88C, F13A1, DOCK3, SLCO2A1, TP53INP2, SKIDA1, ABCC11, KRT82, AGBL4, EPHB3, CACNA1C, RIMKLA, TMEM88, FZD8, ZNF48, FGF13, LATS2, POLR2A, PTX4, PARVB, KSR1, ZNF497, PALD1, BTG2, TFAP4, KCNK9, SORCS3, FYN, BANF2, HSPG2, MROH1, WNK2, PTPRM, SNAI3, NAA60, MRPL35, WWOX, SH2B1, DUSP2, C3orf22, PCDHGA12, DUOXA2, SIX2, IRS1, AP2A2, TIMM50, COL27A1, SH2D5, PLEC, PRDM15, FLNC, KCNC4, ZFPM1, PCDHGC5, NTRK3, DEFB1, ZBTB17, PTPRG, ARID3A, GLIS1, RIPK4, MAST4, WDFY4, PDZD2, CFAP77, PCDHA10, L3MBTL4, EML6, SLC41A3, ZNF541, RFPL2, MEGF11, LLGL1, PRAP1, MOB3B, SHANK2, ADAM32, ZNF135, ADCY1, OCA2, NUMA1, GPR17, WDR33, SH3RF3, ZFHX3, PANK4, RPS6KB2, EPHA6, TBC1D10A, CCDC177, NINJ2, PITX2, PAG1, PSCA, C1orf226, MROH9, AGAP2, TMEM97, LYSMD2, BEST4, F10, H1-0, DBH, TSPEAR, MPV17L2, RABGAP1L, DHRS3, SLC12A4, UROC1, SLC4A10, ELAVL3, PPL, TMC8, IHH, ACOT11, MTA2, COL4A2, PRKCB, PRKCQ, RBP3, ASTN1, PRKCZ, EPM2AIP1, MATN2, PIGQ, DPP6, NLRP3, ABHD12, SIGLEC6, B3GAT1, BCAR1, MCOLN1, CAPN10, TAX1BP1, ZSCAN1, TERT, CERKL, HCN2, KLC4, CTNS, CCDC9B, EXO1, KIF1A, ARHGAP45, CTDP1, NCOA6, MRPS22, NACC2, PDCD1, CDH13, FARP1, KCNA6, PMEPA1, MCRIP1, SNX18, MVP, KIAA1217, RFX1, ENTPD6, SPNS2, CCL17, FBXL13, PCDHGA2, NDUFA7, LRIG3, AHNAK, RASAL1, KCNK4, PTGIR, BNC2, PCDHA8, ZIC1, HOXA3, KCNC2, ATP6V0A4, BCAR3, TMEM141, CUX1, CFAP74, KCNH2, MLPH, CRACDL, TALDO1, PTPRCAP, MACROH2A1, SLC14A2, OR2L13, SLC15A4, PROCA1, PLXDC1, MMP9, PSMD11, VAX2, THTPA, DCST2, KCNQ2, HNRNPH3, LOXL1, DEPDC7, TRMU, MFN2, SPON2, PCSK6, NRG2, ACOXL, ARHGEF10, SLC12A7, PRSS50, TBC1D1, NEK6, CCNP, SNX29, MCTP1, TENM2, PDZD4, IFT38, SPTBN2, CELSR1, DNAJC17, GNB1L, TP73, AGBL1, NOS1AP, PBX4, PTBP1, KLF13, ZHX3, COL23A1, SMUG1, APOA4, STOML3, SLC6A3, RPS6KA2, DGAT1, MATK, HRH2, HES5, STAB1, ZNF208, CYRIB, PLCH2, PANX2, TP53INP1, SH2D4B, PHACTR1, DCC, ZNF589, CYP2E1, TP53I11, ZNF653, ANKH, MB, FUT5, ITGB2, BAZ1B, SEZ6L, ERN1, NKAIN3, ADARB2, ABCA7, LY75, RASGRF1, CA3, PAH, TMEM63C, GALNT16, CPVL, EPHA4, OLFML3, RUSC1, C9, RIMBP2, TSPAN31, NTSR2, TGFBRAP1, TRMT44, OR8U3, CACNG2, TMEM238L, TG, CACNA1E, MICAL3, SORBS1, PCDHA6, EEF1G, FLOT1, NFIX, CSMD1, ZNF488, FBXO32, DLGAP4, ANO8, IKZF4, FBLL1, CTBP1, RAB20, IL15RA, MUC5B, LHPP, KCNMA1, BAIAP3, HNF1B, AHI1, KCNQ1, NLRP13, AK8, VAV2, CCDC85C, TCF25, MAP1LC3B, DEFB123, GMPPB, PRKAR1B, MLH1, GRID1, MRGPRF, LRRK1, GABRB3, CRB2, EIF2B5, ISG15, MICAL2, PRPH, FLOT2, ASTN2, WBP1, ELAVL1, ABTB1, MSLN, MS4A13, THRA, KCNQ5, SHMT2, CCDC12, GSC, TMCO4, CAPN2, CHRM1, PCDHGB1, KRT73, GABBR2, AGAP1, HMCN2, INPP5A, FBXO15, PLCB2, MEFV, LDB3, DGKZ, ASIC2, GDI2, CNTN1, ALK, PCDHA5, CCDC63, SPSB4, PIK3C3, SERINC2, MID1IP1, SLC37A3, DNAJC11, COLEC11, MISP3, TBKBP1, PCDHGA8, ST6GALNAC3, ACKR1, FBLN7, PLA2G2C, SPEG, CARS2, CTU2, SCARB1, SLC1A7, CLEC2L, CALY, OVCA2, MYRIP, NEURL1B, MAGEE1, CDH4, TEKT5, GRK6, LRRFIP1, KIAA1671, IDUA, WNT6, ASB13, ATP10B, GBX1, PLXNA1, EFCAB6, MBP, NLRP2, HS3ST2, CYP11B1, CPLX1, CD248, INF2, INTS11, AFAP1, ALX4, DHX34, NEUROD1, LTBR, TPCN2, ASIC3, UBE2O, LRRC15, GTF2IRD1, SLC22A4, PDPN, PCDHGA7, SOX8, CTNNA2, ACTN3, ZC3H3, XKR4, EPHB6, PCDHB12, PPFIBP2, CPTP, RBPMS, RP1L1, NLRP11, LMNA, ZNF597, MUC17, TAS1R2, CRK, CD300A, POR, TCF7L1, PHF2, FAM50A, TOM1L2, HOXA5, CD300LB, PDPK1, HDAC9, PES1, ADGRB1, CD6, LGR6, PHLDB1, IRX4, C16orf95, ABCC6, GEMIN4, LOC728743, PIPOX, ZNF470, PIP5K1B, CACNA2D2, TCTN1, PCDHGA10, SLC38A3, ZIC4, SLC9A3, IKZF3, ATP2B2, CPT1C, GRK5, RPS28, CHST15, PTP4A3, RASIP1, SOX30, STOX1, PAX8, TNFAIP2, EEFSEC, HS6ST1, ADAMTS17, EIPR1, UBTD2, SFI1, C22orf23, ATP8B1, PPP2R2C, LRRC24, PCDHGA9, KNDC1, ZNF664, TCTN2, NR2F1, THBS2, ZSCAN31, AKR1C3, SHISA6, MKRN3, HRK, PARP10, ANGEL1, SLIT3, CTBP2, ERO1B, OR2Y1, KIF26B, MPPED1, SPSB1, HPS1, LRRC41, ICE1, NTM, MAPK8, ANKS1B, ARHGEF17, HTR6, THAP3, NKX3-2, MAP3K11, TEX19, DAB2IP, ABHD15, PEG3, SRGAP3, ERBIN, PHOSPHO1, MDK, TUB, XKR6, BCAS4, TGIF2-RAB5IF, ADGRD1, ZAP70, CLSTN2, ABCA2, EFHD1, SRP68, QRICH2, PINLYP, BACC1, TNIP2, NFIA, SULF2, C1QL4, PCDHGA1, PTPRT, SLC25A2, RAB19, WDR27, NR4A3, KANK3, SLIT1, ELOVL3, CFAP161, KIRREL1, RASA3, LIMS2, TMEM179, CABLES1, ZMIZ1, PDE9A, KEL, TNXB, FBLN2, ARHGAP8, EFEMP2, PCDHA9, DENND2A, CELF5, JAK3, TMEM204, C19orf25, DSCAM, SNTG1, LHFPL6, RCN1, NPHS1, ZNF606, LRRC17, FAM53A, PHF21B, YJU2, RASL10A, DDA1, PCDHA7, DGKA, RPL3, SCGB2B2, RNF123, CROCC, RND1, USP17L11, FAM3B, TTC7A, DGKQ, TBC1D9B, CALB1, CCDC33, WDR54, ZBTB38, APOC3, HSD17B2, APC2, LIMD1, DLGAP2, EMX2, GAS7, POMC, PLEKHM2, TBC1D22A, CTNND2, KCNN3, CYB5R5, MAP7, OXT, DAB1, SLC49A3, PPP2R2B, LOC730098, HLX, PRAF2, RBFOX1, STAC3, ARAP1, ZNF556, MOCOS, HOXB3, PYDC1, CTNNA3, OBSCN, SPPL2B, PLPPR3, HPDL, TUBGCP3, MARK4, TMEM114, ZNF710, GRM4, GRIK4, ASB18, HPSE2, CENPA, TGIF2, BCAT1, TBCA, ANKRD9, MUC3A, BCL6B, LDB2, MUS81, AP3M2, RBM15B, USP10, ITIH2, EBF3, CAMTA1, GFRA1, ADAMTS16, JSRP1, PCDHGB4, TMEM115, GNG4, ANAPC2, DNAJC5, RAI1, NUP188, UAP1L1, IMMT, DNTTIP1, PTPRE, RHPN1, CASZ1, CRYBG2, VWA5B1, THOC3, ZNF703, LHX6, DPP9, OR10H5, TNFRSF8, AKR1C1, LYL1, CABP4, TNK2, TRIM63, LPA, TMEM31, NCOR2, BEST2, ACACA, MYO1C, SS18L1, PFKL, SULT1A1, FMN1, DNAH10, EIF4ENIF1, PYGM, B4GALNT1, PEBP4, KAZN, BRD3, PKD1, TBC1D14, FAM135B, ANO2, BDKRB1, COL1A1, OR2T27, TADA2B, GALNT9, TMEM161A, NAGLU, CEACAM16, LRP11, NBEAL2, IL2RB, CCDC183, TRIL, RCAN1, DMRT1, SFMBT2, GLI2, NKX2-6, DICER1, PCDHGB6, PRDM6, PCDHGB7, BANP, IL5RA, AKAP8, SGSM2, PTH1R, CABIN1, ABCC8, FREM2, WNT4, BACH2, MAFG, TRPV4, RNF144A, ABR, MAP3K12, FOXP3, GP6, ADCY9, DSCAML1, NOTCH1, TPTE, WDR24, CCDC80, LRGUK, LRP5, ENPP6, PCDHGB5, TMPRSS6, FANK1, PCDHA4, RNPEPL1, CDCP2, ITIH5, DENND1A, HS6ST3, GPHB5, BCL7A, SLC6A11, DIPK1C, YIF1B, ACTR3B, DAB2, ACSS1, OSBPL5, GCAT, NXN, SLC25A14, LRRC26, VAX1, ZCCHC24, AP2A1, SORCS2, POU2AF2, GRIK3, NOCT, TUBB6, MAST3, NDUFAF6, CCNE2, ADAR, HNRNPF, ST3GAL1, GPSM1, PLCXD1, SCNN1B, TSNARE1, LRP1, TOR4A, KCNJ6, CLCN7, ZMYND8, CA6, KCNK3, TNNI1, PDE1C, ABLIM2, ROBO2, GPIHBP1, PRDM16, SLC16A8, CDH1, EFTUD2, DOCK11, GAB2, DHRSX, CMIP, CSMD2, ARNT2, ARHGAP39, TMOD1, GAL3ST2, NTNG2, ASCL1, PRDM9, ADGRL2, RABGGTA, VPS13D, CD14, UPK3A, B9D1, FAM194C, SPTLC1, OR52B2, FGF19, CHRNA7, ASL, SOCS3, MAP2K3, SPAG4, ZNF74, ZPBP2, PRPF6, AKR1C2, RPH3AL, CPT1A, WDPCP, PCDHGA4, SLC5A2, PRDM13, AIMP2, CBLC, EXOC3L2, SYNDIG1, TACC2, ATP2C2, SLC39A3, RAD51B, EPHA8, MPRIP, CAPN13, DLK1, KIRREL3, SLC24A4, PREX1, UGT8, PCNT, PCNX3, EFNB1, TMEM92, EBF1, SUPT6H, GRAP, CIMIP1, CYB5D1, C2orf81, COL20A1, MOB3A, SMPD3, MC2R, MUC12, DAGLA, N4BP3, HDAC4, NLRP12, MUC4, PCDHGA6, CALML3, PRRX2, SPRY2, PLEKHG5, ANHX, ECEL1, PDIA5, RARB, PRPS2, GPR35, SDC3, MROH5, XRCC1, GMEB2, NTF3, PRKAR2A, RNF212, HES4, MROH2A, PRAMEF12, SYT17, MARK2, FBXO31, FBXO6, PRR18, SHPK, ZBTB16, GLB1L2, TSC1, MPST, CBX6, WFDC3, ETV6, C8orf74, SDR42E1, ERICH1, CAMSAP3, FOXE3, FOXK1, TRIM72, LAMA1, DLGAP3, KANK1, TMEM64, SYCP1, POU3F4, TTYH3, MAD1L1, PRRC2B, ODAD3, ABCB8, ANKS6, OLFM1, ZNF837, CARD14, MADCAM1, CFAP61, BRD9, KLHDC4, LLGL2, STK32B, ADGRA1, ADCK5, KLF11, CCDC200, LGR5, R3HDM2, PEPD, RGPD1, SIRPA, TMEM259, RGL3, JCAD, EVX2, ELMO1, ATP2A3, DHX32, FLT4, ZNF707, KCNJ11, ADA2, SPINK2, CELF4, PCDHB13, MACROD1, BAIAP2L2, CASTOR1, GAL3ST1, GPR26, UBE3B, ZFAT, PNPLA7, UQCRH, PLEKHG3, XYLT1, ATP10A, CADM3, JRK, PRR5-ARHGAP8, MSRA
